Paper: PMC8232699
Gene lists read by software from the paper's tables and supplementary files (Rummagene). Names were converted to human gene symbols, whatever the organism studied; row order is not kept.

Column: pharmaceutics-13-00885.nxml--ABL2
Caption: genes, providing accurate quantitation of somatic mutations used for TMB calculation in FFPE tissues (**Table 4**)  List of all genes contained in the Oncomine Tumor Mutation Load assayBAP1CDK12CDKN2ACDKN2BCEBPACHEK1CHEK2CREBBPDNMT3AFANCAFANCD2FBXW7MLH1MSH2MSH6NBNNF1NF2NOTCH1NOTCH2NPM1PALB2PIK3R1PMS2PTCH1PTENRADSORB1RUNX1SETD2SMARCA4SMARCB1STK11TET2TP53TSC1
Genes (35): ACVR2A, ADAMTS20, AFF1, AFF3, AKAP9, APC, ARID2, ARNT, ATF1, AURKA, AURKB, AURKC, BCL10, BCL11A, BCL11B, BCL2, BCL2L1, BCL2L2, BCL3, BCL6, BCL9, BCR, BIRC2, BIRC3, BIRC5, BLM, BLNK, BMPR1A, BRD3, BTK, BUB1B, CARD11, CCND2, CCNE1, KNL1

Column: pharmaceutics-13-00885.nxml--CD79A
Genes (36): CD79B, CDC73, CDH1, CDH11, CDH2, CDH20, CDH5, CDK8, CDKN2C, CIC, CKS1B, CMPK1, COL1A1, CRBN, CREB1, CRKL, CRTC1, CSMD3, CTNNA1, CTNNB1, CYLD, CYP2C19, CYP2D6, DAXX, DCC, DDB2, DDIT3, DEK, DICER1, DPYD, DST, EML4, EP300, EP400, EPHA3, EPHA7

Column: pharmaceutics-13-00885.nxml--EPHB1
Genes (35): ADGRA2, AMER1, BRIP1, EPHB4, EPHB6, ERCC1, ERCC3, ERCC4, ERCC5, ERG, ETS1, ETV1, ETV4, EXT1, EXT2, FANCC, FANCF, FANCG, FAS, FH, FLCN, FLT1, FLT4, FN1, FOXL2, FOXO1, FOXO3, FOXP1, FOXP4, FZR1, G6PD, GATA1, GATA2, GATA3, GDNF

Column: pharmaceutics-13-00885.nxml--GRM8
Genes (36): CILK1, GUCY1A2, HCAR1, HIF1A, HLF, HOOK3, HSP90AA1, HSP90AB1, IGF1R, IGF2, IGF2R, IKBKB, IKBKE, IKZF1, IL2, IL21R, IL6ST, IL7R, ING4, IRF4, IRS2, ITGA10, ITGA9, ITGB2, ITGB3, JAK1, JAK3, JUN, KAT6A, KAT6B, KDM5C, KDM6A, KEAP1, KLF6, LAMP1, LCK

Column: pharmaceutics-13-00885.nxml--LIFR
Genes (34): ADGRL3, KMT2A, KMT2C, LPP, LRP1B, LTF, LTK, MAF, MAFB, MAGEA1, MALT1, MAML2, MAP3K7, MAPK8, MARK1, MARK4, MBD1, MCL1, MDM2, MDM4, MEN1, MITF, MLLT10, MMP2, MN1, MRE11, MTR, MTRR, MUC1, MUTYH, MYB, MYCL, MYD88, MYH11

Column: pharmaceutics-13-00885.nxml--MYH9
Genes (36): NCOA1, NCOA2, NCOA4, NFKB1, NFKB2, NIN, NKX2-1, NLRP1, NOTCH4, NSD1, NUMA1, NUP214, NUP98, PAK3, PARP1, PAX3, PAX5, PAX7, PAX8, PBRM1, PBX1, PDE4DIP, PDGFB, PER1, PGAP3, PHOX2B, PIK3C2B, PIK3CD, PIK3CG, PIK3R2, PIM1, PKHD1, PLAG1, PLCG1, PLEKHG5, PML

Column: pharmaceutics-13-00885.nxml--PMS1
Genes (35): POT1, POU5F1, PPARG, PPP2R1A, PRDM1, PRKAR1A, PRKDC, PSIP1, PTGS2, PTPRD, PTPRT, RALGDS, RARA, RECQL4, REL, RHOH, RNASEL, RNF2, RNF213, RPS6KA2, RRM1, RUNX1T1, SAMD9, SBDS, SDHA, SDHB, SDHC, SEPTIN9, SGK1, SH2D1A, SMAD2, SMAD4, SMUG1, SOCS1, SOX11

Column: pharmaceutics-13-00885.nxml--SOX2
Genes (36): SSX1, STK36, SUFU, SYK, SYNE1, TAF1, TAF1L, TAL1, TBX22, TCF12, TCF3, TCF7L1, TCF7L2, TCL1A, TET1, TFE3, TGFBR2, TGM7, THBS1, TIMP3, TLR4, TLX1, TNFAIP3, TNFRSF14, TNK2, TOP1, TPR, TRIM24, TRIM33, TRIP11, TRRAP, TSHR, UBR5, UGT1A1, USP9X, VHL

Column: pharmaceutics-13-00885.nxml--WAS
Genes (36): ABL1, AKT1, AKT2, AKT3, ALK, AR, AXL, BRAF, CBL, CCND1, CDK4, CDK6, CSF1R, DDR2, EGFR, ERBB2, ERBB3, ERBB4, ERCC2, ESR1, EZH2, FGFR1, FGFR2, FGFR3, FGFR4, FLT3, GNA11, GNAQ, NSD2, WRN, XPA, XPC, XPO1, XRCC2, ZNF384, ZNF521

Column: pharmaceutics-13-00885.nxml--GNAS
Genes (35): ARID1A, ASXL1, ATM, ATR, HRAS, IDH1, IDH2, JAK2, KIT, KRAS, MAP2K1, MAP2K2, MAP2K4, MAPK1, MET, MPL, MTOR, MYC, MYCN, NFE2L2, NRAS, NTRK1, NTRK3, OPRK1, PDGFRA, PDGFRB, PIK3CA, PIK3CB, PTPN11, RAF1, RET, ROS1, SF3B1, SMO, SRC

Column: pharmaceutics-13-00885.nxml--ATRX
Genes (35): BAP1, CDK12, CDKN2A, CDKN2B, CEBPA, CHEK1, CHEK2, CREBBP, DNMT3A, FANCA, FANCD2, FBXW7, MLH1, MSH2, MSH6, NBN, NF1, NF2, NOTCH1, NOTCH2, NPM1, PALB2, PIK3R1, PMS2, PTCH1, PTEN, RB1, RUNX1, SETD2, SMARCA4, SMARCB1, STK11, TET2, TP53, TSC1
